Paper: PMC12133927
Gene lists read by software from the paper's tables and supplementary files (Rummagene). Names were converted to human gene symbols, whatever the organism studied; row order is not kept.

Column: fimmu-16-1521794.nxml-Table_1-Gene
Genes (6): HLA-B HLA-C HLA-DQA1 HLA-DRB1 HLA-E MICA

Column: fimmu-16-1521794.nxml-Table_2-Gene
Genes (12): ADAM17 ATG16L1 FAM114A2 FTO IL1B KLRK1 MIF NLRP3 PTPRC TNF TNFRSF1A TNFRSF1B
